Paper: PMC8973042
Source: Rummagene, which extracts columns of genes from supplementary tables. Genes are given as human symbols even where the study used another organism, and not in the table's order.

Column: ao2c00252.nxml--samples; ao2c00252.nxml--Unnamed_0
Caption: the mercury saturation in each type of pore relative to the total mercury saturation (**Table 3**)  Petrophysical Properties Related to Various Types of Pores in Eight Tight Sandstone SamplessamplesG1G2G3G4G5G6G7G8
Genes (6): BAG6, C6orf47, CLIC1, GPANK1, MSH5, PRB3
